Source: Rummagene, which extracts columns of genes from supplementary tables. Genes are given as human symbols even where the study used another organism, and not in the table's order.

Genes (17): DSTN, CD2AP, TLN1, ACTN4, IQGAP1, MYL6, PDLIM1, ACTB, NCKAP1, SLC7A11, FLNA, CAPZB, MYH9, RPN1, INF2, FLNB, MYH10
Column: ad-16-2-917.nxml-Table_2-Gene

Paper: PMC11964418
